Paper: PMC7393168
Source: Rummagene, which extracts columns of genes from supplementary tables. Genes are given as human symbols even where the study used another organism, and not in the table's order.

Column: 41598_2020_69462_MOESM2_ESM.xls-CLN-Supplemental_Table_S2_Changes_in_gene_expression_by_RT-PCR_in_tissues_obtained_from_pig_infected_with_high_and_low_adult_Trichuris_suis_worm_burden; 41598_2020_69462_MOESM2_ESM.xls-CLN-Unnamed_10
Caption: expelled worms at 52 DAI was evaluated by RT-PCR (Fig. 3 and Supplemental Table **S2**)  Supplementary information 2
Genes (85): ARG1, BCL6, BDKRB2, CCL2, CCL5, CCR3, CCR4, CCR7, CD14, CD19, CD28, CD4, CD40, CD40LG, CD80, CD86, CD8A, CHIA, CLCA1, CMA1, CSF2, CTLA4, CXCR1, CXCR2, CYSLTR1, CYSLTR2, F2RL1, FCER1A, FOXP3, GATA3, HDC, HNMT, HPRT1, ICOS, ID2, IDO1, IFNG, IFT54, IL10, IL12A, IL12B, IL13, IL13RA1, IL13RA2, IL18, IL4, IL4R, IL5, IL6, JAK1, JAK3, JCHAIN, JUNB, LTC4S, MAF, MAPK14, MUC2, MUC5AC, MYD88, MYDGF, NOD2, NOS2, PCGF2, PHF11, PIGR, PTGS2, RUNX1, SOCS1, SOCS2, SOCS3, STAT4, STAT6, TBX21, TFF2, TGFB1, TLR4, TMED1, TNF, TNFRSF4, TNFSF4, TNFSF8, TPSB2, TRG, TXK, TYK2

Column: 41598_2020_69462_MOESM2_ESM.xls-CLN-Unnamed_5
Caption: expelled worms at 52 DAI was evaluated by RT-PCR (Fig. 3 and Supplemental Table **S2**)  Supplementary information 2
Genes (84): ARG1, BCL6, BDKRB2, CCL2, CCL5, CCR3, CCR4, CCR7, CD14, CD19, CD28, CD4, CD40, CD40LG, CD80, CD86, CD8A, CHIA, CLCA1, CMA1, CSF2, CTLA4, CXCR1, CXCR2, CYSLTR1, CYSLTR2, F2RL1, FCER1A, FOXP3, GATA3, HDC, HNMT, HPRT1, ICOS, ID2, IDO1, IFNG, IFT54, IL10, IL12A, IL12B, IL13, IL13RA1, IL13RA2, IL18, IL4, IL5, IL6, JAK1, JAK3, JCHAIN, JUNB, LTC4S, MAF, MAPK14, MUC2, MUC5AC, MYD88, MYDGF, NOD2, NOS2, PCGF2, PHF11, PIGR, PTGS2, RUNX1, SOCS1, SOCS2, SOCS3, STAT4, STAT6, TBX21, TFF2, TGFB1, TLR4, TMED1, TNF, TNFRSF4, TNFSF4, TNFSF8, TPSB2, TRG, TXK, TYK2

Column: 41598_2020_69462_MOESM2_ESM.xls-PCM-Supplemental_Table_S2_Changes_in_gene_expression_by_RT-PCR_in_tissues_obtained_from_pig_infected_with_high_and_low_adult_Trichuris_suis_worm_burden
Caption: expelled worms at 52 DAI was evaluated by RT-PCR (Fig. 3 and Supplemental Table **S2**)  Supplementary information 2
Genes (81): ARG1, BCL6, BDKRB2, CCL2, CCL5, CCR3, CCR4, CCR7, CD14, CD19, CD3E, CD4, CD40, CD40LG, CD80, CD86, CD8A, CHIA, CLCA1, CMA1, CSF2, CTLA4, CXCR1, CXCR2, CYSLTR1, CYSLTR2, F2RL1, GATA3, HDC, HNMT, HPRT1, ICOS, ID2, IFNG, IFT54, IL10, IL12A, IL13, IL13RA1, IL13RA2, IL18, IL18R1, IL4, IL4R, IL5, IL6, JAK1, JAK3, JCHAIN, JUNB, LTC4S, MAF, MAPK14, MUC2, MUC5AC, MYDGF, NOD2, NOS2, PCGF2, PHF11, PTGS2, RUNX1, SOCS1, SOCS2, SOCS3, STAT4, STAT6, TBX21, TFF2, TGFB1, TLR4, TMED1, TNF, TNFRSF4, TNFSF4, TNFSF8, TPSB2, TRA, TRG, TYK2, UBC

Column: 41598_2020_69462_MOESM2_ESM.xls-PCM-Unnamed_5
Caption: expelled worms at 52 DAI was evaluated by RT-PCR (Fig. 3 and Supplemental Table **S2**)  Supplementary information 2
Genes (80): ARG1, BCL6, BDKRB2, CCL2, CCL5, CCR3, CCR4, CCR7, CD14, CD19, CD3E, CD4, CD40, CD40LG, CD80, CD86, CD8A, CHIA, CLCA1, CMA1, CSF2, CTLA4, CXCR1, CXCR2, CYSLTR1, CYSLTR2, F2RL1, GATA3, HDC, HNMT, HPRT1, ICOS, ID2, IFT54, IL10, IL12A, IL13, IL13RA1, IL18, IL18R1, IL4, IL4R, IL5, IL6, JAK1, JAK3, JCHAIN, JUNB, LTC4S, MAF, MAPK14, MUC2, MUC5AC, MYD88, MYDGF, NOD2, PCGF2, PHF11, PIGR, PTGS2, RUNX1, SOCS1, SOCS2, SOCS3, STAT4, STAT6, TBX21, TFF2, TGFB1, TLR4, TMED1, TNF, TNFRSF4, TNFSF4, TNFSF8, TPSB2, TRA, TRG, TYK2, UBC

Column: 41598_2020_69462_MOESM2_ESM.xls-PCM-Unnamed_10
Caption: expelled worms at 52 DAI was evaluated by RT-PCR (Fig. 3 and Supplemental Table **S2**)  Supplementary information 2
Genes (82): ARG1, BCL6, BDKRB2, CCL2, CCL5, CCR3, CCR4, CCR7, CD14, CD19, CD3E, CD4, CD40, CD40LG, CD80, CD86, CHIA, CLCA1, CMA1, CSF2, CTLA4, CXCR1, CXCR2, CYSLTR1, CYSLTR2, F2RL1, GATA3, HDC, HNMT, HPRT1, ICOS, ID2, IFNG, IFT54, IL10, IL12A, IL12B, IL13, IL13RA1, IL13RA2, IL18, IL18R1, IL4, IL4R, IL5, IL6, JAK1, JAK3, JCHAIN, JUNB, LTC4S, MAF, MAPK14, MUC2, MUC5AC, MYD88, MYDGF, NOD2, NOS2, PCGF2, PHF11, PIGR, PTGS2, RUNX1, SOCS1, SOCS2, SOCS3, STAT4, STAT6, TBX21, TFF2, TGFB1, TLR4, TMED1, TNF, TNFRSF4, TNFSF4, TNFSF8, TPSB2, TRG, TYK2, UBC

Column: 41598_2020_69462_MOESM2_ESM.xls-DCM-Supplemental_Table_S2_Changes_in_gene_expression_by_RT-PCR_in_tissues_obtained_from_pig_infected_with_high_and_low_adult_Trichuris_suis_worm_burden; 41598_2020_69462_MOESM2_ESM.xls-DCM-Unnamed_5; 41598_2020_69462_MOESM2_ESM.xls-DCM-Unnamed_10
Caption: expelled worms at 52 DAI was evaluated by RT-PCR (Fig. 3 and Supplemental Table **S2**)  Supplementary information 2
Genes (79): ARG1, BCL6, BDKRB2, CCL2, CCL5, CCR3, CCR4, CCR7, CD14, CD19, CD4, CD40, CD40LG, CD80, CD86, CHIA, CLCA1, CMA1, CSF2, CTLA4, CXCR1, CXCR2, CYSLTR1, CYSLTR2, FCER1A, GATA3, HDC, HPRT1, ICOS, ID2, IFNG, IFT54, IL10, IL12A, IL12B, IL13, IL13RA1, IL13RA2, IL18, IL18R1, IL4, IL4R, IL5, IL6, JAK1, JAK3, JCHAIN, JUNB, LTC4S, MAF, MAPK14, MUC2, MUC5AC, MYD88, MYDGF, NOD2, NOS2, PCGF2, PIGR, PTGS2, RPL32, RUNX1, SOCS1, SOCS2, SOCS3, STAT4, STAT6, TBX21, TFF2, TGFB1, TLR4, TMED1, TNF, TNFRSF4, TNFSF4, TNFSF8, TPSB2, TRG, TYK2

Column: 41598_2020_69462_MOESM2_ESM.xls-JJ_PP-Supplemental_Table_S2_Changes_in_gene_expression_by_RT-PCR_in_tissues_obtained_from_pig_infected_with_high_and_low_adult_Trichuris_suis_worm_burden; 41598_2020_69462_MOESM2_ESM.xls-JJ_PP-Unnamed_5; 41598_2020_69462_MOESM2_ESM.xls-JJ_PP-Unnamed_10; 41598_2020_69462_MOESM2_ESM.xls-MLN-Unnamed_5; 41598_2020_69462_MOESM2_ESM.xls-MLN-Unnamed_10
Caption: expelled worms at 52 DAI was evaluated by RT-PCR (Fig. 3 and Supplemental Table **S2**)  Supplementary information 2
Genes (42): ARG1, BCL6, CD19, CD3E, CD40, CD40LG, CD80, CD86, CHIA, FCER1A, GATA3, HPRT1, ID2, IFNG, IL10, IL12A, IL12B, IL13, IL13RA1, IL13RA2, IL4, IL5, IL6, JAK1, JAK3, JCHAIN, JUNB, MAF, MAPK14, MYDGF, PCGF2, PIGR, RPL32, SOCS1, SOCS2, SOCS3, STAT4, STAT6, TGFB1, TMED1, TNF, TPSB2

Column: 41598_2020_69462_MOESM2_ESM.xls-TB_LN-Supplemental_Table_S2_Changes_in_gene_expression_by_RT-PCR_in_tissues_obtained_from_pig_infected_with_high_and_low_adult_Trichuris_suis_worm_burden; 41598_2020_69462_MOESM2_ESM.xls-TB_LN-Unnamed_5; 41598_2020_69462_MOESM2_ESM.xls-TB_LN-Unnamed_10
Caption: expelled worms at 52 DAI was evaluated by RT-PCR (Fig. 3 and Supplemental Table **S2**)  Supplementary information 2
Genes (40): ARG1, BCL6, CD19, CD40, CD40LG, CD80, CD86, CHIA, FCER1A, GATA3, HPRT1, ID2, IFNG, IL10, IL12A, IL12B, IL13, IL13RA1, IL13RA2, IL4, IL5, IL6, JAK1, JAK3, JCHAIN, JUNB, MAF, MAPK14, MYDGF, PCGF2, PIGR, SOCS1, SOCS2, SOCS3, STAT4, STAT6, TGFB1, TMED1, TNF, TPSB2

Column: 41598_2020_69462_MOESM2_ESM.xls-IC_PP-Supplemental_Table_S2_Changes_in_gene_expression_by_RT-PCR_in_tissues_obtained_from_pig_infected_with_high_and_low_adult_Trichuris_suis_worm_burden; 41598_2020_69462_MOESM2_ESM.xls-IC_PP-Unnamed_5; 41598_2020_69462_MOESM2_ESM.xls-IC_PP-Unnamed_10
Caption: expelled worms at 52 DAI was evaluated by RT-PCR (Fig. 3 and Supplemental Table **S2**)  Supplementary information 2
Genes (41): ARG1, BCL6, CD19, CD3E, CD40, CD40LG, CD80, CD86, CHIA, FCER1A, GATA3, HPRT1, ID2, IFNG, IL10, IL12A, IL12B, IL13, IL13RA1, IL13RA2, IL4, IL5, IL6, JAK1, JAK3, JCHAIN, JUNB, MAF, MAPK14, MYDGF, PCGF2, PIGR, SOCS1, SOCS2, SOCS3, STAT4, STAT6, TGFB1, TMED1, TNF, TPSB2

Column: 41598_2020_69462_MOESM2_ESM.xls-IL-Supplemental_Table_S2_Changes_in_gene_expression_by_RT-PCR_in_tissues_obtained_from_pig_infected_with_high_and_low_adult_Trichuris_suis_worm_burden; 41598_2020_69462_MOESM2_ESM.xls-IL-Unnamed_5; 41598_2020_69462_MOESM2_ESM.xls-IL-Unnamed_10; 41598_2020_69462_MOESM2_ESM.xls-LGC-Supplemental_Table_S2_Changes_in_gene_expression_by_RT-PCR_in_tissues_obtained_from_pig_infected_with_high_and_low_adult_Trichuris_suis_worm_burden; 41598_2020_69462_MOESM2_ESM.xls-LGC-Unnamed_5; and 1 more
Caption: expelled worms at 52 DAI was evaluated by RT-PCR (Fig. 3 and Supplemental Table **S2**)  Supplementary information 2
Genes (41): ARG1, BCL6, CD19, CD40, CD40LG, CD80, CD86, CHIA, FCER1A, GATA3, HPRT1, ID2, IFNG, IL10, IL12A, IL12B, IL13, IL13RA1, IL13RA2, IL4, IL5, IL6, JAK1, JAK3, JCHAIN, JUNB, MAF, MAPK14, MYDGF, PCGF2, PIGR, RPL32, SOCS1, SOCS2, SOCS3, STAT4, STAT6, TGFB1, TMED1, TNF, TPSB2

Column: 41598_2020_69462_MOESM2_ESM.xls-MLN-Supplemental_Table_S2_Changes_in_gene_expression_by_RT-PCR_in_tissues_obtained_from_pig_infected_with_high_and_low_adult_Trichuris_suis_worm_burden
Caption: expelled worms at 52 DAI was evaluated by RT-PCR (Fig. 3 and Supplemental Table **S2**)  Supplementary information 2
Genes (43): ARG1, BCL6, CD19, CD3E, CD40, CD40LG, CD80, CD86, CHIA, FCER1A, GATA3, HPRT1, ID2, IFNG, IL10, IL12A, IL12B, IL13, IL13RA1, IL13RA2, IL4, IL5, IL6, JAK1, JAK3, JCHAIN, JUNB, MAF, MAPK14, MLN, MYDGF, PCGF2, PIGR, RPL32, SOCS1, SOCS2, SOCS3, STAT4, STAT6, TGFB1, TMED1, TNF, TPSB2

Column: 41598_2020_Article_69462.nxml--Feature_ID
Caption: worm-free pigs versus uninfected controls showed 86 up-regulated and 69 down-regulated genes (Supplemental Table S**4**)  Top 20 down- and up-regulated diffentially expressed genes at 52 days after inoculation in pigs with no worms versus pigs with wormsMMP8MMP13TFF2SLC6A2S100A12PRG4MMP12C1QL2SERPINA3-2ARG1SCGB2A2POU5F1PADI3RHCGSPINK6WNT7AIL4I1LCLEC18APADI1TFF1
Genes (19): ALDOB, ALPI, AQP8, ASTL, BTNL2, CLCA4, EVX1, FOXO6, FRMD1, GSTA2, HMGCS2, NCR2, NR1H4, NXPE2, OASL, PCK1, SLC10A2, SLC14A1, SLC26A3

Column: 41598_2020_Article_69462.nxml--Feature_ID_1
Genes (18): A3GALT2, ARG1, AVPR1B, GNLY, LTF, MMP12, NTRK1, PADI1, PADI3, REG3A, S100A12, S100A9, SCGB2A2, SDSL, SPINK6, TCN1, TFF1, TNN

Column: 41598_2020_Article_69462.nxml--Gene
Genes (19): ALDOB, ALPI, AQP8, BTNL2, CLCA4, COL6A6, CXCL9, FOXO6, FRMD1, GSTA2, HMGCS2, NR1H4, NXPE2, OASL, SI, SLC10A2, SLC26A3, SLC30A10, THAP12

Column: 41598_2020_Article_69462.nxml--Gene_1
Genes (18): ARG1, C1QL2, CLEC18A, MMP12, MMP13, MMP8, PADI1, PADI3, POU5F1, PRG4, RHCG, S100A12, SCGB2A2, SLC6A2, SPINK6, TFF1, TFF2, WNT7A
